Gene lists read by software from the paper's tables and supplementary files (Rummagene). Names were converted to human gene symbols, whatever the organism studied; row order is not kept.

Genes (22): TP53, WT1, EZH2, NPM1, PTPN1, PHF6, ASXL1, BCOR, SETBP1, CSF3R, RUNX1, JAK2, CEBPA, TET2, ETV6, NF1, KIT, CREBBP, KMT2A, GATA2, DNMT3A, CBL
Column: kjim-2022-396-Supplementary-Fig-6.pdf-1-MLFS_PR; kjim-2022-396.pdf-71-MLFS_PR
Caption: = 8; CRi, n = 6; PR, n = 22; MLFS, n = 6; **Supplementary Fig. 6A**

Paper: PMC10338247
